Gene lists read by software from the paper's tables and supplementary files (Rummagene). Names were converted to human gene symbols, whatever the organism studied; row order is not kept.

Genes (827): ABCD2 ABI2 ABLIM1 ABR ABTB3 ACSL4 ACTG1 ACTN4 ACVR2A ADAM12 ADAR ADARB1 ADCY3 ADCY7 ADD3 ADGRG5 AFAP1L2 AFDN AGFG1 AGK AGO2 AHI1 AHNAK AHRR AIF1 ALCAM ALMS1 ALPK1 AMD1 ANK3 ANKH ANKIB1 ANKRD10 ANKRD33B ANKRD44 ANP32A ANXA1 ANXA2 ANXA5 ANXA6 AOAH APBB2 APOLD1 APP ARAP2 ARFIP1 ARHGAP15 ARHGAP25 ARHGAP45 ARHGDIB ARHGEF3 ARID4B ARL15 ARL4C ARMC2 ARMH1 ARPC1B ATF3 ATG16L1 ATP2A3 ATP2B4 ATP5F1E ATP8B4 ATP9A AUTS2 AVEN B4GALT5 BATF3 BAZ1A BCAT1 BCL11B BCL2 BCL3 BCL6 BHLHE40 BICDL1 BIN2 BIRC3 BLOC1S1 BMP2K BST2 BTBD9 CABLES1 CALM1 CALM3 CALR CAMK1D CAMK2D CAMK2G CAMK2N1 CANX CAPN2 CARD11 CARMIL1 CAST CATSPERB CBLB CCDC141 CCDC146 CCDC167 CCDC6 CCDC69 CCDC88C CCL3 CCL4 CCL5 CCR2 CCR7 CD109 CD164 CD27 CD2AP CD38 CD44 CD48 CD52 CD6 CD69 CD74 CD84 CD99 CDC14A CDC25B CDC42BPA CDC42EP3 CDR2 CELF2 CENPM CENPP CEP112 CEP170 CERK CERS6 CFL1 CFLAR CHCHD10 CHD7 CHMP5 CHODL CLEC2D CLNK CLSPN CMC1 CMPK2 CNN2 CNOT6L COL6A1 COL6A2 COPS9 CORO1A CORO7 CPM CRACD CRADD CREBBP CREM CRIP1 CRTAM CRY1 CSF2 CSGALNACT1 CSNK1G3 CST7 CTBS CTSD CTSW CXCL13 CYBA CYP1B1 CYSLTR1 CYTH1 DDHD1 DDIT4 DDX11 DDX39A DDX60 DDX60L DENND1B DENND2D DENND4A DENND5A DGKA DGKD DGKH DGKI DHRS3 DIAPH1 DIS3L2 DISC1 DIXDC1 DLG2 DNMT1 DOCK10 DOCK11 DOCK2 DOCK9 DPYD DRAP1 DSCAML1 DSTN DTHD1 DTX3L DUSP1 DUSP2 DUSP4 ECE1 EEF1A1 EEF1B2 EEF1D EEF1G EEF2 EEIG1 EFHD2 EHD1 EIF2AK2 EIF3L EIF4A3 EIF4B EIF5A ELAPOR1 ELF2 ELL2 EML4 EMP3 ENOX1 ENPP3 ENTPD1 EPB41 EPHA4 EPSTI1 ERCC6 ERN1 ESYT1 ETNK1 ETV6 EVI5 EVL F2R FAAH2 FABP5 FAF1 FAM107B FAM135A FAM3C FANCC FBXL17 FER FGD3 FGFR1 FGGY FHIT FKBP11 FKBP5 FLNA FLOT1 FLT1 FLT3LG FNBP1 FOS FOSB FOXO1 FOXO3 FOXP1 FRMD4B FRY FURIN FUT8 FXYD5 GADD45B GALM GBP1 GBP4 GCC2 GIMAP4 GIMAP7 GLG1 GLIPR1 GNAS GNG4 GNG5 GNPTAB GOLGA8A GOLGA8B GPBP1 GPR155 GPR174 GPR183 GPR68 GPRIN3 GRAMD1B GRAP2 GRK3 GRSF1 GSTO1 GZMA GZMB H1-0 H1-10 H1-3 H2AC14 H3-3B H4C3 HAVCR2 HDAC7 HEATR5B HELZ2 HERC1 HERC5 HERC6 HIF1A HIP1 HIVEP1 HIVEP2 HLA-C HLA-DQA1 HLA-F HMGN2 HNRNPH3 HOPX HPGD HRH2 HSH2D HSP90AA1 HSP90B1 HSPA5 HTATSF1 IFI16 IFI27 IFI35 IFI44 IFI44L IFI6 IFIH1 IFIT1 IFIT2 IFIT3 IFIT5 IFITM2 IFITM3 IFNAR2 IKZF1 IKZF2 IKZF4 IL12RB1 IL12RB2 IL21R IL27RA IL32 IL6ST IL7R INPP4A INPP4B INPP5D IQGAP1 IQGAP2 IQSEC1 IRAG2 IRF2BP2 IRF7 IRF9 ISG15 ISG20 ITGA1 ITGA4 ITGAE ITGAX ITGB1 ITGB7 ITPR1 JAK2 JAML JUN JUNB KAT2B KCNAB2 KDM5B KIAA0825 KLF2 KLRB1 KLRC3 KLRD1 KLRK1 LACTB LAG3 LAP3 LAX1 LAYN LCP1 LDLRAD4 LEF1 LGALS1 LGALS3 LGALS3BP LGALS9 LIG1 LIMD2 LIME1 LPGAT1 LPXN LRRC28 LRRC8D LRRN3 LSP1 LST1 LTB LUC7L3 LY6E LYPLAL1 LYSMD2 LYST MACF1 MAD1L1 MAML2 MAN1A1 MAP4K3 MAPK1 MBD5 MBNL2 MCM5 MCM7 MCTP2 MED13L MEF2A METRNL MFNG MGAT5 MGLL MICAL2 MKI67 MOB1B MPZL3 MT-ATP6 MT-CO1 MT-CO2 MT-CO3 MT-CYB MT-ND1 MT-ND2 MT-ND3 MT-ND4L MT-ND5 MT2A MTA3 MTF2 MTHFD2 MTSS1 MVB12B MX1 MX2 MXI1 MYB MYBL1 MYCBP2 MYEF2 MYH9 MYL6 MYO18B MYO1E MYO1F MYO5A MYO9B N4BP1 NAMPT NAP1L4 NCALD NCAPG2 NCOR2 NCR3 NDFIP2 NDUFV2 NEU1 NF1 NFAT5 NFATC2 NFE2L2 NFIL3 NFKBIZ NHS NIBAN1 NKG7 NLK NLRC3 NLRP1 NMI NMRK1 NMT2 NR3C1 NTRK2 NUCB2 NUCLEOLIN NUGGC NUSAP1 OAS1 OAS2 OAS3 OASL ODC1 OSBPL3 OSBPL8 OSTF1 P2RX4 P2RY8 P4HB PABPC1 PAM PARD3 PARP11 PARP12 PARP14 PARP9 PASK PATJ PBRM1 PBX3 PCBP3 PCED1B PCNT PDE3B PDE4D PDE7B PDE9A PEAK1 PECAM1 PFDN2 PGAP1 PGM2L1 PHACTR2 PHEX PHF11 PHTF2 PIEZO1 PIM3 PIP5K1B PITPNC1 PLAC8 PLCB1 PLCG2 PLCL2 PLEC PLEK PLEKHO1 PLP2 PLPP1 PLSCR1 PML PNISR PNPT1 POLE POLR2L PON2 POU2F2 PPARG PPIB PPM1K PPP1R2 PPP3CA PPP4R2 PRF1 PRKCE PRKCQ PRKDC PRRC2B PSD3 PSIP1 PSMA1 PSMB9 PSMC3 PTGIR PTMS PTPN3 PTPN4 PTPRK PTPRM PTTG1 PXN PYHIN1 R3HDM1 RAB37 RAB3GAP1 RABGAP1L RAD51B RALGPS2 RAMP1 RAP1GAP2 RAPGEF1 RASA3 RASSF1 RASSF2 RASSF3 RB1 RBFOX2 RBL2 RBM3 RBMS1 RBPJ RCBTB2 RDH10 RDX REL RELB RERE RFLNB RFTN1 RFX8 RGS6 RIGI RIMS2 RIN3 RIPOR2 RNF125 RNF157 RNF19A RORA RPS6KA5 RRM1 RRM2 RRP12 RSAD2 RUFY3 RUNX1 RUNX2 S100A10 S100A4 S100A6 S1PR4 SAMD3 SAMD9 SAMD9L SAT1 SATB1 SCLT1 SCLY SCMH1 SDCCAG8 SDK1 SEC11C SEC14L1 SEL1L3 SELL SELPLG SEPTIN1 SEPTIN9 SERINC5 SERPINB1 SERPINB6 SERPINB9 SERTAD2 SESN1 SESN3 SFI1 SFXN1 SGPP2 SH2D2A SH3BGRL3 SINHCAF SIPA1L1 SIRPG SIRT2 SKI SLAMF6 SLC1A4 SLC25A13 SLC25A46 SLC27A2 SLC27A4 SLC4A10 SLC5A3 SLCO3A1 SLF1 SMAD3 SMAD7 SMAP2 SMARCA2 SMURF2 SNAP25 SND1 SNTG2 SOCS1 SORL1 SOS1 SOS2 SOX4 SP100 SP110 SPATS2L SPINT2 SQLE SRGAP2 SRGAP2C SRI SRM SRSF7 SSBP2 SSR4 STAG1 STAG3 STAMBPL1 STAP1 STARD9 STAT1 STAT2 STAT3 STK10 STK3 STK38 STX16 STX17 SUMF1 SUN2 SUPT3H SUSD1 SYNE1 SYNE2 SYNE3 SYNJ2 SYTL2 TAF1B TANK TAP1 TARBP1 TASOR TBC1D4 TBCD TBCK TC2N TCF12 TCF7 TCTN3 TEC TESPA1 TEX14 TGFB1 TGFBR1 TGFBR3 THADA THEMIS TIAM1 TIMP1 TLE5 TLN1 TLR5 TMA7 TMEM123 TMEM178B TMEM181 TMSB4X TNF TNFAIP3 TNFRSF18 TNFRSF1B TNFRSF4 TNFRSF9 TNFSF10 TNFSF13B TNIP1 TNIP3 TNRC6C TOP1 TOX2 TP63 TPD52 TPT1 TRAF3 TRERF1 TRIM22 TRIM25 TRIM38 TRIM44 TSC22D1 TSHZ2 TSPAN14 TSPAN5 TTC28 TTN TUBA1A TUBA1B UBA52 UBE2D3 UBE2E1 UBE2E2 UBE2F UBE2L6 UBE4B UBL3 UHRF1 ULK4 USP15 USP18 UXS1 VCL VDR VIM VOPP1 WARS1 WARS2 WDPCP WDR76 WWOX XAF1 XCL1 XCL2 XRN1 XYLT1 YBX3 YEATS2 YES1 YPEL1 YPEL5 ZBED2 ZBTB16 ZC3H12C ZC3H12D ZCCHC2 ZDHHC14 ZEB1 ZFYVE28 ZMYM2 ZNF217 ZNF407 ZNF438 ZNF638 ZNF652 ZNF704 ZNF827 ZNFX1 ZSCAN30 ZSWIM6
Column: 41467_2026_75675_MOESM4_ESM.xlsx-S12-Unnamed_14

Paper: PMC13490547
